Gene lists read by software from the paper's tables and supplementary files (Rummagene). Names were converted to human gene symbols, whatever the organism studied; row order is not kept.

Genes (14): VCP, MTM1, LMNA, VMA21, PABPN1, DNM2, GNE, EPG5, DNAJB6, LAMA2, GAA, LAMP2, DMPK, DMD
Column: jnd-3-jnd160153.nxml--Unnamed_2
Caption: Akt/PKB, mTORC1 and/or FoxO dysregulation with potential increased autophagic flux or impaired autophagy induction (**Table 1**)  Neuromuscular disorders related to autophagy defects – Signs, type of deregulation and possible therapeutic strategiesMutatedgeneLAMA2COL6LMNADMDPABPN1DNAJB6DMPKMTM1DNM2LAMP2GAAEPG5VMA21VCP–BAG3, CRYAB FLNC, ...GNE

Paper: PMC5271579
